Source: Rummagene, which extracts columns of genes from supplementary tables. Genes are given as human symbols even where the study used another organism, and not in the table's order.

Genes (8): CXCR4, TREM1, CD36, PTX3, CCL2, MMP9, IL18, IL10
Column: pone.0294746.s002.docx-0-Primer
Caption: recovered at two weeks and increased significantly at two months when compared to baseline (**S1 File**)  Supplementary material for the study.(DOCX)  Click here for additional data file

Paper: PMC10721025
